Gene lists read by software from the paper's tables and supplementary files (Rummagene). Names were converted to human gene symbols, whatever the organism studied; row order is not kept.

Genes (13): OCA2, SLC30A8, MTNR1B, NOTCH2, FTO, EXT2, TCF7L2, KCNQ1, THADA, JAZF1, IGF2BP2, CDKAL1, ADAMTS9
Column: zdb751.nxml--Nearby_gene
Caption: intragenic region on 11p12, JAZF1, KCNQ1, LOC387761, MTNR1B, NOTCH2, SLC30A8, TCF7L2, THADA, and TSPAN8-LGR5 (**Table 1**)  Quantitative association results for the known type 2 diabetes risk alleles with pediatric BMI in the European American cohort (n = 3,592), followed by a replication effort (n = 3,592), and sorted by chromosomal locationPNOTCH2THADAADAMTS9IGF2BP2CDKAL1JAZF1SLC30A8CDKN2A/BCDC123-CAMK1DHHEX-IDETCF7L2KCNQ1IntragenicLOC387761EXT2MTNR1BTSPAN8-LGR5FTO

Paper: PMC2828649
